Source: Rummagene, which extracts columns of genes from supplementary tables. Genes are given as human symbols even where the study used another organism, and not in the table's order.

Genes (145): PKD1L2, SLC39A4, GSTA5, NYNRIN, ARHGAP10, CPS1, AQP9, STAT6, NDRG2, SLC1A4, MAP2, UNC80, WDHD1, SLC7A6, ABCG2, MLANA, FBRSL1, SLC38A4, PPDPFL, TENT5C, TRIB1, RSPO3, PIKFYVE, SAMM50, HNF4A, ADCY5, GLIS3, PNPLA3, GLS2, TNFRSF6B, WSB1, MLXIPL, SF3B3, NUPR2, IL34, PKD2, FOXP4, PLA2G15, HNF1A, INHBC, LANCL1, MLXIP, NPEPPS, MRPL12, SUGP1, ATXN2, HOGA1, TXNL4B, SLC17A1, PFKFB2, HSD17B14, TCHP, HPS3, SNX17, MIP, PHGDH, NDRG1, INSR, CDKAL1, MYRF, CDK19, MAFB, SLC2A4, STAG1, AMIGO2, SLC16A10, LTA4H, CLTCL1, SLC16A7, APOC1, PTGES3, SLC41A3, HPD, PLEKHA4, SLC7A2, PDIA3, VWA8, DLST, GCSH, JMJD1C, CSRNP1, DLG4, PCK1, VPS39, FAM13A, CPSF4, BCAT2, SLC44A5, NME7, GLS, GALNT2, NADK2, CCDC137, ZFP36L1, CP, REV3L, MSL2, FOXP1, MYL1, COBLL1, ST3GAL2, SLC16A3, DNAJB12, MTHFR, KDM4C, LMO1, SDR9C7, ERBB4, GLDC, TUBG1, PSPH, AP1G1, TRAF3IP2, ASCL1, WDR20, GPX1, NIPSNAP2, JAZF1, SLC6A13, SPRYD4, SLC22A7, LRRC24, SLC43A1, CAND2, SLC22A3, KANSL1L, GLUD1, MAST3, SLCO1B1, ADGRV1, YLPM1, TAT, SLC25A47, HRG, SERPINA1, SLC9A4, MORN4, PAH, NTN4, PPM1K, CCDC38, GOLIM4, CYP2A6, ARG1, UGT2B17
Column: 12916_2022_2612_MOESM1_ESM.xlsx-ST3-Unnamed_5; 12916_2022_2612_MOESM1_ESM.xlsx-ST4-Unnamed_5
Caption: associations of circulating branched-chain amino acids (BCAAs) with cardiometabolic diseases and related risk factors [6–**1**]  Additional file 1: Table S1. Overview of observational studies investigating associations of amino acids with blood pressure or hypertension. Table S2. Definitions and the unique data identifiers within UK Biobank data. Table S3. Characteristics of the instrumental variables for circulating levels of amino acids in primary analyses. Table S4. Association of selected SNPs in our primary analyses with potential confounders. Table S5. Characteristics of the broad sets of instrumental variables for circulating levels of amino acids in sensitivity analysis. Table S6. Characteristics of instrumental variables for SBP, DBP and hypertension in reverse MR analyses. Table S7. Characteristics of participants from UK Biobank included in the MR analyses. Table S8. Causal effects of circulating levels of amino acids on BP and hypertension using different methods. Table S9. Causal effects of circulating levels of amino acids on BP and hypertension using the broad sets of instrumental variables. Table S10. MVMR estimates the independent effects of BCAA and glycine on SBP, DBP and risk of hypertension. Table S11. Causal effects of BP and hypertension on circulating levels of amino acid using different methods

Genes (151): ARHGAP10, TRIB1, MYL1, BCAT2, PFKFB2, HSD17B14, PNPLA3, INSR, PDIA3, SLC2A4, SLC7A6, WDHD1, NIPSNAP2, CYP2A6, SLC41A3, COBLL1, CLTCL1, CPSF4, SLC16A3, ST3GAL2, SERPINA1, SLC39A4, HOGA1, ASCL1, SLC9A4, UGT2B17, PLEKHA4, FAM13A, SLC16A7, GCKR, SPRYD4, PCK1, ADCY5, ATXN2, DLG4, RSPO3, PIKFYVE, AQP9, REV3L, VWA8, JMJD1C, MYRF, SLC25A47, NME7, PPDPFL, HPD, LANCL1, CAND2, MAFB, CCDC38, HRG, CSRNP1, GCSH, SLC22A3, LMO1, DLST, NDRG2, VPS39, PHGDH, SUGP1, GLS, MTHFR, SLC1A4, MRPL12, APOC1, HNF1A, KDM4C, RBMS2, INHBC, MLXIP, ARG1, LTA4H, MAST3, MIP, NADK2, ZFP36L1, GSTA5, FOXP4, KANSL1L, SLC17A1, GALNT2, GPX1, NUPR2, LRRC24, SLC43A1, PTGES3, YLPM1, TCHP, MLXIPL, GLDC, STAG1, CP, PPM1K, NPEPPS, SLCO1B1, TAT, PKD1L2, PLA2G15, GLS2, TUBG1, SLC22A7, NTN4, FOXP1, CDKAL1, ABCG2, SAMM50, NDRG1, WDR20, AP1G1, TENT5C, SLC6A13, STAT6, PSPH, DNAJB12, CDK19, FBRSL1, SLC38A4, ADGRV1, GLIS3, MORN4, AMIGO2, PKD2, SLC39A8, PAH, SLC16A10, UNC80, SLC7A2, SDR9C7, SF3B3, TNFRSF6B, MSL2, MAP2, NICN1, GOLIM4, SLC44A5, WSB1, MLANA, TRAF3IP2, CPS1, HPS3, JAZF1, SNX17, IL34, GLUD1, NYNRIN, ERBB4, HNF4A, CCDC137, PPARG, TXNL4B, SLC30A8
Column: 12916_2022_2612_MOESM1_ESM.xlsx-ST5-Unnamed_5

Genes (478): HOXA3, FER, COL21A1, ZHX3, EBF2, SETBP1, NCAPH, EXD1, SLC16A1, KCNA2, BANK1, CACNA1C, HDAC7, PIEZO2, ZCCHC7, CCDC6, NAA38, ZFP36L1, EVI5, ZNF391, PLCE1, NFKBIA, CHMP1A, PALM2AKAP2, BCAR1, TSHZ2, OR2B2, MAN2A2, ZBTB46, H4C2, CSNK1G3, MBNL2, FHL5, FNDC1, FGF5, CMIP, POM121C, NFIB, HIPK2, SIPA1, JAG1, RBMS3, SLMAP, TFAP2D, TYRO3, MAPK4, COL4A1, ZZEF1, ALG9, CHUK, SLC2A4, MECOM, DOCK6, CHSY1, CDK6, DCDC1, HRCT1, SMCR8, ADM, HIBADH, DBH, INSR, ADK, SNTG1, IRAG1, CAMTA1, CERS5, SLC20A2, CRTC3, NDRG1, ALMS1, GAB2, YPEL2, UHRF1, RPH3A, PKHD1, KCNK3, HDAC9, BAHCC1, MAT1A, TMEM176A, BMAL1, C1GALT1, ATP2B1, FMNL3, TNRC6A, STN1, PPP1R1C, CTSO, SNX16, TRIM36, SNRPC, ADRB1, GOSR2, SLC7A1, UNCX, SPSB1, NHLRC2, MSI1, RRAS2, MYH6, CCN3, CYTH1, INO80, SVEP1, NPR3, ARL4A, C16orf90, NPPA, BSN, ARHGEF3, HOXC4, SBF2, GNA11, LSP1, RGL3, DUSP16, FGF9, TCF20, PRDM16, FGFR2, ADRA1D, BCAS3, OSR1, KLHL29, ZGPAT, DVL2, NAB1, MED13L, SLC39A12, ARHGAP15, YES1, KAT5, CWH43, BAG3, TIE1, ADCY9, GRP, KLF16, KCNK5, EYA1, ARHGAP25, SUGCT, HOXD4, AP3D1, PDE1A, CDC42BPA, CLCN6, MRC2, PIK3CG, MAD1L1, MARK3, EMSY, ULK4, COL4A2, FURIN, SLC35F1, MRPL35, ITGB5, FIGN, PDIA2, TMEM255B, AGT, MLLT10, CLINT1, NT5C2, GPATCH2, OLA1, OXNAD1, SH3TC2, WWP2, GPN2, SLC14A2, PHF13, MN1, POC1B, CACNA1D, PAQR5, OR4A47, PLEC, GPR20, SYNGR3, ODAD2, NFATC2, SLC39A8, CPXM1, VEGFA, JPH2, PSMD14, PRKAG1, USP50, SLC4A10, PRKCE, HLA-DQB1, S1PR2, TSHZ3, RSL1D1, AGBL2, EBF1, POP4, GEM, PGPEP1, RERE, HNF4G, AUTS2, ARID5B, PAX2, ADAMTS8, MCF2L, MTAP, ATG7, WNT3A, RBM25, TRPC4, USP38, TMEM18, ZNF709, APOE, XRCC3, INPP5B, EPB41L4A, RHOC, TMEM219, KLF14, NCR3LG1, CCDC197, ERG, PDGFRA, TMEM161B, ZFP36L2, DNAH2, SCMH1, RSPO3, ZCCHC2, GTF2B, YEATS2, FBN2, PDILT, NRIP1, UBE2E3, TFAP2B, PRKAG2, PDE10A, LATS2, RFT1, PPP4R3B, BMPR1B, ANGPT2, RYK, KDM2B, NME9, GPD1, CDYL2, NKAPL, DIAPH3, ATP5PO, PDCL2, TTLL6, TSC22D2, RAD51B, TEX2, NPW, PPL, FBN1, CRK, ITGA9, QPCT, TBX2, THSD4, ADH1B, INPP4B, SNTB2, MAP9, SNX31, PDE5A, HIC1, GTF3A, PREX1, HTR4, CSK, SIK2, C20orf203, GNAO1, GNG7, IRAK1BP1, TNS1, MYO9A, ZNRF3, ZNF827, HELLS, HOXB9, SND1, ERAP2, TBX3, ARHGEF18, INPP5A, HSPA5, ZNF831, ZC3HC1, KANK2, ZFPM2, TNRC6B, HMGA2, BTBD9, GDF2, APOLD1, DNM3, TRIM49B, PGBD2, CBX1, NIN, MICAL3, H3C1, CREM, FN1, DPYSL2, LRCH1, ACE, CUX2, TCEA2, EXOC3L2, NCAM1, DCLK2, ARHGAP26, CCNE1, SNRNP70, PLEKHA7, VCL, PRDM6, SMG6, PIGW, PLCD3, SLX4IP, UBASH3B, ANHX, PRL, CCDC148, SDCCAG8, AKAP13, PKD1, NCALD, NMT1, FUT2, RNF123, NADK, NOS3, ADO, NGF, ARHGAP42, NPR1, SRRM1, MYEOV, DNAJC12, PDLIM4, MEIS1, TMEM87B, ZNF689, ZKSCAN3, SZT2, FOXC1, FGD5, KANSL3, SLC4A7, CARMIL1, ICOS, GUCY1A1, HAND2, BEND7, NHERF2, KCNH2, GRB14, CDC16, GIGYF1, WDR7, NFU1, ZBTB38, HOXA13, PDE3A, HSF2BP, LPXN, SEPTIN9, RALGAPA1, AKR1B10, RRP1B, LHFPL2, PKP4, MERTK, SLC30A3, TENM2, TBC1D12, PDE8A, FERMT2, CPEB4, TSNARE1, SWAP70, PHACTR1, PTP4A3, EIF2AK4, JMJD1C, ERAP1, FRYL, SAXO4, IGFBP3, PIK3R2, HM13, ARHGAP24, PHB1, CCDC141, URI1, PLXNA2, CDH13, PECAM1, CABCOCO1, ABHD17C, ARVCF, NPIPB2, ENPEP, GDF10, EDNRA, WNT2B, SPDYE5, SHROOM3, CYP11B2, TBC1D19, CEP68, ATXN2, PRKD3, PLEKHG1, DACH1, HLX, IMMT, SLC38A1, PCDH18, ABO, GRM7, UBN1, MRAP, CWF19L2, CFHR4, PPARD, GRIFIN, SH3BP5, L2HGDH, CACNB2, ANKRD11, LMAN1L, ZNF318, NDUFAF6, FGFR1, ZFAND2A, SOX6, MED21, PODXL, ADAMTS7, SYNPO2L, GATA4, CDC25A, CASZ1, KIF2A, RPS26, MYO9B, GTF3C1, THADA, PALLD, CDK14, PTPRJ, HIVEP3, TFCP2, RILPL2, PLCB1, MARK4, RAPGEF5, HSPA12A, GMDS, CFDP1, FOSL2, EFTUD2, LCORL
Column: 12916_2022_2612_MOESM1_ESM.xlsx-ST6-Unnamed_5

Paper: PMC9615211
